Gene lists read by software from the paper's tables and supplementary files (Rummagene). Names were converted to human gene symbols, whatever the organism studied; row order is not kept.

Genes (7): ABL1 BCR LYN MAPK1 MAPK3 MYC SRC
Column: zjw2796.nxml--Name
Caption: Dasatinib is known to down-regulate several important signaling proteins. **Table II**  Marker phosphopeptides down-regulated by dasatinibUnderscores denote the beginning and the end of the peptide sequence in the protein sequence. pY, phosphotyrosine; pS, phosphoserine; pT, phosphothreonineBCR644ABL1248245SRCMAPK1MAPK3MYCLYN

Paper: PMC2816010
